Paper: PMC3883138
Source: Rummagene, which extracts columns of genes from supplementary tables. Genes are given as human symbols even where the study used another organism, and not in the table's order.

Column: v1.xml-Table_2-ASD_Candidate_Gene
Genes (24): AUTS2 BDNF CACNA1C CNTNAP2 DISC1 DLGAP3 EN2 FMR1 GABRA5 GABRB1 GABRB3 GRIN1 MAOA MECP2 NF1 NRCAM NRG2 OXT RELN SHANK1 SLC6A4 SLITRK5 TPH2 UBE3A
